Gene lists read by software from the paper's tables and supplementary files (Rummagene). Names were converted to human gene symbols, whatever the organism studied; row order is not kept.

Genes (7): COX15 MRPL13 MRPL20 PCM1 PHB1 SLA2 STARD7
Column: pcbi.1012016.s001.xlsx-E_Diss_Yeast_DEG_CoVar-Gene

Paper: PMC11057768
